Source: Rummagene, which extracts columns of genes from supplementary tables. Genes are given as human symbols even where the study used another organism, and not in the table's order.

Genes (8): C12orf57, C2, C3, C4A, C5, C6, C7, C9
Column: 41467_2022_32427_MOESM5_ESM.xlsx-Fig_7-Unnamed_20

Paper: PMC9385608
